Paper: PMC5130276
Gene lists read by software from the paper's tables and supplementary files (Rummagene). Names were converted to human gene symbols, whatever the organism studied; row order is not kept.

Column: pone.0167460.s003.docx-0-Gene_symbol
Caption: **S3 Table**  List of 217 genes whose expression in lung tissue associated with age at surgery in the discovery series, presented in order of false discovery rate (FDR) values.(DOCX)  Click here for additional data file
Genes (207): ABCA3, ABLIM2, ACACA, ACKR1, ADAMTSL2, ADGRV1, ADPGK, AEBP1, AFF3, AGR2, AGRP, AIF1L, ALKAL2, ANK3, ANTXR2, ARMH1, ATP6AP1, BNIPL, C1S, C7, CA4, CACNA2D2, CAND2, CCDC3, CCDC88A, CCN2, CCN5, CD300LF, CDKN2C, CERCAM, CFTR, CHDH, COL16A1, COLGALT1, COPZ2, COX7A1, CPAMD8, CPB2, CPXM2, CRTAC1, CRYAB, CSRP2, CTHRC1, CTLA4, CXCL17, CXCL9, CYB5A, CYP27A1, DCXR, DDX28, DENND4C, DENND5B, DIRAS3, DKK3, DPT, DUSP14, DUXA, ECRG4, EFHD1, ELN, EPHX1, EYA2, EYA4, F8, FABP5, FAM216A, FANCE, FBLN1, FCHO2, FDFT1, FGR, FHL2, FKBP15, FMNL2, FMO3, FRZB, FSTL3, FZD5, GALNT16, GAMT, GEM, GPC6, GPD1, GSAP, GSTA4, GZMK, H2BC12, HABP4, HEPH, HK2, HP, HSD17B4, HSD17B6, HSPB6, IGFBP7, IL17D, INPP4B, IRX3, ITGA9, ITGB5, ITGBL1, JPH1, KCTD5, KLHL24, LAMA2, LAMP3, LAX1, LCN2, LTA4H, LTBP2, MCOLN1, MGP, MIS18BP1, MMP2, MMP23B, MOXD1, MRPS6, MSRB3, MXRA8, MYO1D, NECAB1, NECAB3, NLRC4, NOL12, NOX4, NRGN, NRSN2, OLFM1, OSBPL11, OSCAR, PARP8, PCSK5, PDE1A, PDGFD, PDLIM3, PGM5, PLA1A, PLAG1, PLCD3, PLS1, PMEPA1, PPP1R14C, PRAM1, PRCP, PRSS23, PTCHD4, PTGDS, RAB6B, RABGGTB, RACGAP1, RBM12B, RBM38, RBM47, RCAN2, RERGL, RGS12, RHOT1, RMDN3, RNF141, SCARF2, SECISBP2L, SELENBP1, SELENOM, SELP, SERPINA3, SFTPD, SGCA, SKIDA1, SLC11A1, SLC22A15, SLC22A3, SLC39A10, SLPI, SMC4, SMOC2, SNTB1, SNX10, SOD3, SPOCD1, SPON1, SPTSSA, SRPX2, SSC5D, SSPN, ST3GAL4, SVIL, SYNPO2, TAGLN, TC2N, TESC, TKT, TMEM119, TMEM14A, TMEM176B, TMEM178A, TMEM33, TMEM45A, TPM1, TRAM2, TRNP1, TSPAN8, UBQLN3, VCAM1, WDSUB1, ZMAT3, ZNF275, ZNF518B

Column: pone.0167460.s004.docx-0-Gene_symbol
Caption: **S4 Table**  Sex-related differentially expressed genes in both adult and fetal lung tissue.Of the 25 validated sex-related genes identified in adult lung tissue, 18 were also found to be differentially expressed between males and females in fetal lung tissue (GSE68896)(DOCX)  Click here for additional data file
Genes (18): ALDH1A1, ARSD, ASMTL, CD99, DDX3X, EIF1AX, EIF2S3, FUNDC1, KDM6A, OFD1, PLCXD1, PUDP, RPS4X, RPS4Y1, TRAPPC2, TXLNG, ZBED1, ZFX

Column: pone.0167460.s002.docx-0-Gene_symbol
Caption: **S2 Table**  List of 215 genes whose expression in lung tissue associated with gender in the discovery series, in order of false discovery rate (FDR) values.(DOCX)  Click here for additional data file
Genes (210): ACKR3, ADA, ADGRG2, AEN, AGGF1, ALDH1A1, ALDH1A2, ALDH1L2, ALDH6A1, ALKAL2, ANK2, ANKRD40, ANKRD50, ANOS1, AOX1, APOD, AQP4, ARHGEF6, ARSD, ASF1A, ASMTL, ASRGL1, ATP6V1B1, AXIN2, BHLHE22, C11orf96, C1QTNF1, CCDC3, CCN5, CD1E, CD99, CDK5RAP3, CELF2, CES1, CHIC2, CHM, CILP, CIRBP, CIRSR, CLCNKA, COL6A5, COPZ2, CRBN, CTPS2, DCUN1D3, DDX3X, DES, DIMT1, DIRAS3, DNAJC12, DORIP1, DYRK3, EAF1, EBAG9, EFCAB7, EIF1AX, EIF2S3, ELF4, EMP1, ERMARD, EVL, FCN1, FJX1, FKBP11, FNDC4, FOLR2, FUNDC1, GEMIN8, GIN1, GKN2, GNPNAT1, GPIHBP1, GRPEL1, GSTA4, GSTM2, GTF2E2, HACL2, HBA2, HBB, HMOX1, HSD11B1, HSPB3, IFNGR2, IGFBP6, IL17D, IL1R1, IL33R, INVS, IRX3, ISG20, ITGA2, ITGA5, KANK4, KDM6A, KPNA1, KRT8, LETMD1, LGALSL, LIFR, LMNA, LRRCC1, MAD2L2, MAFB, MANSC1, MAP1B, MAP1LC3C, MBLAC2, METTL25B, MTHFD2, MTRF1L, NDEL1, NDRG2, NDST1, NEMF, NFATC1, NFE2, NLRP3, NOS3, NREP, OAF, OFD1, OLFML2A, ORC3, OTULIN, OXR1, PADI4, PDIK1L, PDLIM1, PDLIM3, PEBP4, PGC, PHGDH, PIN4, PLA1A, PLCXD1, PMEPA1, PODN, PPP1R14B, PRADC1, PRAF2, PRKCB, PRKX, PRPH2, PRPS1, PRXL2C, PSIP1, PSMC5, PTCHD4, PTPRE, PUDP, PXMP4, R3HDM4, RAI2, RBM12B, RBM26, RDX, RIPOR2, RLIG1, RORC, RPS4X, RPS4Y1, RTL10, SAT1, SCARA5, SELENOK, SELP, SEPSECS, SFRP1, SFRP2, SFRP4, SGPL1, SLC2A11, SLC7A1, SMAP2, SMC4, SRPRA, SRPX2, ST3GAL5, STIM1, STX19, SULF2, TERF1, THBD, TLR4, TRAPPC2, TRIM24, TRIM47, TRMT2B, TSHZ2, TSKU, TTC14, TTC31, TUBA1C, TUBA4A, TXLNG, UAP1, USP9X, VNN2, WDFY1, WIPI1, WNT5A, YAE1, ZBED1, ZBED5, ZBTB39, ZFX, ZNF431, ZNF503, ZNF704, ZRSR2
